Paper: PMC10053972
Gene lists read by software from the paper's tables and supplementary files (Rummagene). Names were converted to human gene symbols, whatever the organism studied; row order is not kept.

Column: 13578_2023_1006_MOESM1_ESM.docx-2-Gene
Caption: knockdown, which were employed alone or in combination to infect A375 cells (Additional file **1**)  Additional file 1: Figure S1. (A) The infection efficiencies of CDCA8, shCDCA8 and shTMED3+CDCA8 in A375 cells were evaluated through observing the fluorescence inside cells. Magnification times: 200×. (B, C) The TMED3 and CDCA8 mRNA (B) and protein (C) expression in A375 cell lines after infecting CDCA8, shCDCA8 and shTMED3+CDCA8 was analyzed by qRT-PCR and western blot. * P < 0.05, ** P < 0.01. Table S1. Antibodies used in western blotting and IHC. Table S2. Primers used in qRT-PCR
Genes (22): ABL1 ADIPOR1 BRCA1 CDCA8 CENPN E2F1 FANCD2 FEN1 GAPDH KIF3B KPNA1 MAPK3 MCM10 PHGDH PIK3CD PNO1 POLA1 PRKAR1B RPL31 SKP2 SLC27A1 TMED3
